Paper: PMC7079160 (part 2 of 3)
Source: Rummagene, which extracts columns of genes from supplementary tables. Genes are given as human symbols even where the study used another organism, and not in the table's order.

Column: GCC-59-295-s002.xlsx-12-Supplementary_Table_12_Differentially_expressed_genes_FDR_0_01_in_BPDCN_when_compared_to_resting_pDCs
Caption: Frozen tumor biopsies from 10 patients with BPDCN (Table **S1**)  Appendix S2. Tables  Click here for additional data file
Genes (1669): AAK1, ABCA1, ABCA6, ABCA8, ABCA9, ABCC3, ABCC9, ABHD6, ABI1, ABI3BP, ABLIM1, ABLIM3, ABRACL, ACAT2, ACE, ACKR1, ACKR3, ACOX2, ACP2, ACSM5, ACSS3, ACTA2, ACTN1, ACVRL1, ADAMDEC1, ADAMTS1, ADAMTS12, ADAMTS2, ADAMTS5, ADAMTS7, ADAR, ADCY1, ADCY3, ADCY5, ADCY6, ADCYAP1R1, ADGRA2, ADGRA3, ADGRF5, ADGRL1, ADGRL2, ADH1B, ADIRF, ADRA2A, AFAP1, AFAP1L1, AFDN, AFF3, AGAP1, AHNAK2, AHSA1, AIF1L, AIRIM, ALDH3A2, ALG2, ALG5, ALOX5AP, AMOTL1, AMOTL2, ANGPTL2, ANK2, ANKRD50, ANLN, ANO1, ANO4, ANOS1, ANP32B, ANTXR1, ANTXR2, AOC3, AOX1, AP3S1, APBB2, APLN, APLNR, APOC1, APOD, APOE, APOL1, APOL4, AQP1, ARAP2, ARHGAP20, ARHGAP23, ARHGAP28, ARHGAP29, ARHGAP44, ARHGAP6, ARHGAP9, ARHGEF10L, ARHGEF11, ARHGEF12, ARHGEF15, ARHGEF28, ARHGEF39, ARHGEF40, ARID1A, ARID5B, ARK2C, ARK2N, ARL10, ARL6IP5, ARLN, ARMC9, ARPC5L, ARPP21, ASAP1, ASAP3, ASPA, ASPM, ASPN, ASXL1, ATAD2, ATF7, ATN1, ATP5F1E, ATP5IF1, ATP5MC3, ATP5ME, ATP5MG, ATP5MJ, ATP5MK, ATP5PB, ATP5PD, ATP6V0E1, ATP6V1A, ATP6V1D, ATP6V1E1, ATP6V1G1, ATRAID, ATXN2, ATXN7L1, AURKB, AUTS2, AVPR1A, B2M, B4GALT2, BACE2, BACH2, BAG1, BAG3, BAHCC1, BATF2, BCAM, BCAR1, BCL2, BCL2L13, BCL6B, BCL9, BCORL1, BEND4, BEX4, BICD1, BIN2, BIRC5, BLOC1S2, BMERB1, BMP4, BMPR1A, BNC2, BOC, BOK, BRCA1, BRK1, BSPRY, BST2, BTBD19, BTG2, BTLA, BUB1B, C11orf58, C14orf119, C17orf58, C1D, C1QA, C1QB, C1QC, C1QTNF1, C1R, C1S, C1orf162, C2CD2, C3, C3orf38, C3orf70, C4BPB, C7, C9orf78, CA12, CACHD1, CACNA2D1, CADM3, CADPS2, CALD1, CALHM5, CALHM6, CALM2, CAMK2D, CAMK2N1, CAMKK2, CAND2, CARD10, CARD16, CARD6, CASP10, CASP4, CASTOR2, CAT, CAV1, CAV2, CAVIN1, CAVIN3, CBLB, CCBE1, CCDC150, CCDC186, CCDC28A, CCDC3, CCDC8, CCDC80, CCDC85C, CCL13, CCL18, CCL19, CCL2, CCL21, CCL8, CCN2, CCN5, CCNA2, CCNB2, CCND1, CD14, CD163, CD163L1, CD1C, CD209, CD248, CD276, CD2AP, CD300A, CD34, CD36, CD53, CDC14A, CDC20, CDC25A, CDC42BPB, CDC42EP1, CDC42EP4, CDC42EP5, CDC42SE1, CDC45, CDCA2, CDCA5, CDCA8, CDH13, CDH24, CDH5, CDH6, CDHR3, CDK1, CDK18, CDK20, CDKN2A, CDKN2B, CDKN3, CDON, CDR2L, CDT1, CDV3, CEBPB, CELSR1, CELSR3, CENPA, CENPE, CENPF, CENPM, CEP19, CEP55, CFH, CFI, CH25H, CHAMP1, CHCHD1, CHEK1, CHI3L1, CHMP1B, CHMP4B, CHMP5, CHRD, CHRDL1, CHST1, CHST2, CHST3, CHSY3, CIAO2A, CILP, CIT, CKAP2L, CKAP4, CKS2, CLDN5, CLEC14A, CLEC1A, CLEC2B, CLEC3B, CLIC6, CLINT1, CLIP2, CLIP3, CLMP, CLSPN, CLSTN3, CLTA, CLU, CMBL, CMIP, CMKLR1, CMPK2, CNKSR2, CNN3, CNOT12, CNST, CNTN3, CNTNAP3, CNTROB, COL13A1, COL15A1, COL16A1, COL1A1, COL1A2, COL21A1, COL27A1, COL3A1, COL4A1, COL4A2, COL4A4, COL4A5, COL6A1, COL6A2, COL6A3, COL6A6, COLEC12, COMMD1, COMMD3, COMMD6, COPB2, COPZ2, COX14, COX17, COX5A, COX6C, COX7A1, COX7A2, COX7A2L, COX7B, COX7C, COXFA4, CPE, CPM, CPT1A, CPXM2, CRABP2, CREM, CRIM1, CRNKL1, CRYAB, CSF1, CTDSPL, CTHRC1, CTLA4, CTNNAL1, CTSC, CTSK, CTSL, CTSS, CTTN, CWC15, CX3CL1, CXCL12, CXCL13, CXCL14, CXCL9, CYB5B, CYBB, CYBRD1, CYCS, CYGB, CYP1B1, CYP26B1, CYP2U1, CYP7B1, CYTH1, DAAM2, DAD1, DCK, DCLK1, DCN, DCPH1, DDAH1, DDB2, DDIT3, DDR2, DDX24, DDX60, DENND1A, DENND2A, DENND2B, DEPDC1, DEPDC1B, DERA, DES, DGKH, DHRS7, DHX58, DIAPH3, DIPK2B, DKK2, DLGAP5, DNAJA1, DNAJA2, DNAJB11, DNAJC7, DNAJC8, DNASE1L3, DNMBP, DNMT3B, DOC2B, DOCK6, DOK3, DOK4, DPPA4, DPT, DPYSL3, DRAM1, DSN1, DTHD1, DTL, DUSP5, DYNLT1, DYSF, DZIP1, DZIP1L, E2F1, E2F7, E2F8, EAPP, EBF1, EBF3, EDNRB, EFEMP1, EFNA5, EFNB2, EFS, EGFLAM, EGFR, EHD2, EID1, EIF1B, EIF2S2, EIF4A2, EIF4A3, ELN, ELOC, EMC3, EMC4, EMC7, EMCN, EML1, EMP2, ENAH, ENG, ENSA, ENTREP3, ENY2, EP400, EPAS1, EPB41L2, EPHA10, EPHA3, EPHX1, EPN2, EPSTI1, ERCC6L, ERG, ERH, ERLN, ESAM, ESCO2, ESD, ESPL1, ETS1, EXO1, EXOC2, EXOSC1, F10, F2R, F2RL2, F5, FABP3, FABP4, FADS1, FAM107A, FAM110B, FAM110D, FAM111B, FAM114A1, FAM13C, FAM171A1, FAM180A, FAM184A, FAM20A, FAM222B, FAM43A, FANCA, FAP, FAT1, FAT2, FAT4, FBLIM1, FBLN1, FBLN2, FBLN5, FBN1, FBXL7, FBXO43, FBXW11, FCER1G, FCGR2A, FDFT1, FEZ2, FGD1, FGD5, FGD6, FGF2, FGFR1, FGR, FHOD3, FIBIN, FIG4, FILIP1, FIP1L1, FJX1, FKBP10, FKBP9, FLRT2, FLT1, FMO1, FMOD, FN1, FOLR2, FOXC1, FOXM1, FOXP3, FRG1, FRMD6, FRY, FRZB, FSTL1, FUS, FZD4, GABARAP, GABRE, GALNT15, GALNT16, GALNT18, GAPT, GAREM1, GAS1, GAS2L1, GAS7, GBP1, GBP4, GBP5, GCLC, GCNT2, GDF11, GFRA1, GFRA2, GGT5, GHITM, GHR, GINS2, GJA1, GJA4, GJC1, GLCE, GLI2, GLI3, GLT1D1, GLT8D1, GLUL, GNG12, GNPTAB, GOLM1, GP1BA, GPC1, GPHN, GPIHBP1, GPNMB, GPR161, GPR176, GPRC5B, GPRIN3, GPSM2, GPT2, GPX3, GPX8, GREM1, GRHL1, GSTM2, GTF2A2, GTF2B, GTSE1, GUCY1A1, GUCY1A2, GXYLT2, GYG1, GZMB, H1-5, H2AC11, H2AC14, H2BC14, H3-3B, H3C2, H3C3, H3C7, H3C8, H4C1, HAS2, HASPIN, HCCS, HECTD4, HELLS, HEPH, HERPUD1, HESX1, HEYL, HHIPL1, HIC1, HIGD1A, HINT1, HIPK2, HIVEP3, HJURP, HK3, HMCN1, HMGB3, HMGCR, HMGCS1, HMGN3, HMMR, HMSD, HNMT, HOXC6, HOXD8, HOXD9, HS3ST2, HSD11B1, HSD17B11, HSP90B1, HSPA8, HSPB8, HSPG2, HSPH1, HTRA1, HUNK, IDH1, IDH3A, IDI1, IFI44, IFIT2, IFIT3, IFITM3, IFNAR1, IFT122, IGDCC4, IGF1, IGF2, IGFBP4, IGFBP5, IGFBP7, IGFLR1, IGLL1, IGSF6, IK, IKZF3, IL10, IL15RA, IL17REL, IL1R1, IL33, IL34, IMP3, INHBB, INMT, INSR, IQGAP3, IRAG1, IRF8, IRS1, IRX1, IRX2, IRX5, ISCA2, ISCU, ISLR, ITCH, ITGA1, ITGA7, ITGA9, ITGB3, ITGB5, ITGBL1, ITIH5, ITPR1, ITPR3, ITSN1, JAGN1, JAM2, JAM3, JAZF1, JCAD, JKAMP, JMJD6, JTB, KALRN, KANK2, KARS1, KCNC4, KCND3, KCNE4, KCNJ10, KCNJ5, KCNJ8, KCNMA1, KCNN2, KCNQ3, KCNT2, KCTD12, KCTD19, KGD4, KHDRBS3, KIAA1671, KIAA1755, KIF11, KIF14, KIF15, KIF18B, KIF20A, KIF23, KIF26A, KIF2C, KIF4A, KIFC1, KIRREL1, KITLG, KLHL9, KLRF2, KMO, KNL1, KRCC1, KTN1, LAMA2, LAMA4, LAMB1, LAMB2, LAMB3, LAMC2, LAMC3, LAMTOR3, LAP3, LARGE1, LARP6, LARP7, LAT2, LATS2, LDB2, LDHB, LDLRAD3, LGALS3, LGALS8, LGALSL, LGI2, LGR6, LHX6, LIFR, LILRB5, LIMCH1, LITAF, LIX1, LMBRD1, LMOD1, LOXL1, LOXL4, LPAR5, LPIN3, LPL, LPXN, LRATD1, LRFN3, LRIG3, LRMDA, LRP1, LRP3, LRP6, LRRC20, LRRC32, LRRN4CL, LSAMP, LSM1, LSM3, LSM5, LTBP1, LTBP2, LUM, LURAP1L, LYN, LZTS1, M6PR, MAF, MAGEF1, MAGI1, MAMLD1, MAN2A2, MANF, MANSC1, MAOB, MAP1B, MAP2, MAP2K6, MAP3K20, MAP3K6, MAP4, MARCKS, MASP1, MAST2, MAX, MBD6, MBOAT1, MBP, MC4R, MCAM, MCL1, MCM10, MCM2, MCM4, MDFI, MED30, MEF2C, MEIS1, MEOX1, MEOX2, MEP1A, MET, MFAP1, MFAP4, MFGE8, MGAT2, MGAT4A, MGP, MGST2, MIA3, MIS12, MITD1, MKI67, MKKS, MMP14, MMP19, MMP2, MMRN1, MMRN2, MND1, MOB3B, MORC3, MORF4L2, MPC1, MPDZ, MPEG1, MRC2, MRFAP1L1, MRGPRF, MRPL20, MRPL32, MRPL33, MRPL36, MRPL44, MRPL51, MRPS10, MRPS35, MRPS7, MS4A4E, MS4A7, MSMO1, MSRB3, MT-ATP6, MT-CYB, MT-ND1, MT-ND2, MT-ND4, MT-ND4L, MT-ND5, MT-ND6, MT1E, MTARC2, MTCL1, MTSS1, MTUS1, MUC19, MX1, MX2, MXRA5, MXRA8, MYADM, MYB, MYCT1, MYH10, MYL12A, MYL12B, MYL9, MYO10, MYO18B, MYO1D, MYO1E, MYO7A, N4BP2L1, NARS1, NAV1, NAV2, NBPF1, NBR1, NCAM1, NCAPG, NCAPG2, NCAPH, NCKAP1, NCS1, NDST1, NDUFA1, NDUFA12, NDUFAF1, NDUFB1, NDUFB2, NDUFB3, NDUFB6, NDUFB8, NDUFC1, NDUFS4, NDUFS5, NEBL, NECTIN2, NEDD8, NES, NEURL1B, NFAM1, NFATC2, NFATC4, NFIA, NFIB, NFIC, NFIX, NGLY1, NHSL1, NIBAN2, NID1, NID2, NIFK, NIPA1, NIPA2, NLGN2, NLRP7, NMI, NMRK1, NNMT, NOL4L, NOP10, NPC1, NPC2, NPIPB15, NPR1, NR2F2, NR5A2, NRIP1, NRN1, NRP2, NRROS, NSA2, NSD2, NSUN7, NT5C3A, NTRK2, NUAK1, NUDT2, NUF2, NUPR1, OAF, OAS1, OAS2, OCIAD2, OLFM1, OLFML1, OLFML2A, OLFML2B, OMD, ORC1, OS9, OSBPL10, OSBPL3, OSMR, OSR2, OST4, OSTC, OSTF1, OXGR1, P2RY14, P4HA2, PABIR1, PAFAH2, PALLD, PALM, PALMD, PAMR1, PANK2, PAPSS2, PAQR7, PARD3, PARD3B, PARD6G, PARK7, PARP12, PARVA, PASK, PBK, PCDH1, PCDH12, PCDH18, PCDH7, PCDHB14, PCDHB9, PCDHGA10, PCDHGA12, PCDHGA9, PCDHGC4, PCGF2, PCOLCE, PCSK6, PDCD10, PDCD1LG2, PDCL, PDE1A, PDE1B, PDE2A, PDE3B, PDE4A, PDGFRA, PDGFRB, PDHB, PDIA3, PDK1, PDLIM1, PDLIM4, PDPN, PDZD2, PDZRN3, PEAR1, PER2, PEX2, PFDN2, PFDN5, PGF, PGM5, PGR, PHEX, PHF11, PHLDA1, PHLDB1, PI4K2B, PID1, PIN4, PITPNM2, PKMYT1, PKN3, PLA2G4A, PLAAT3, PLAC9, PLAGL2, PLCG1, PLCXD2, PLEKHG1, PLEKHH2, PLK1, PLPP1, PLPP3, PLPPR4, PLSCR1, PLTP, PLXNA2, PLXND1, PNRC2, PODN, PODXL, POLB, POLL, POLQ, POM121, POM121C, POMP, POU5F2, PPARG, PPFIBP2, PPIC, PPID, PPP1R2, PPP1R3C, PPP1R7, PRC1, PRDX6, PRELP, PREX2, PRICKLE2, PRKAG2, PRKCB, PRKCE, PRND, PROS1, PROX1, PRR16, PRRG3, PRRX1, PRRX2, PRSS16, PRSS23, PRXL2A, PSMA3, PSMA4, PSMA5, PSME1, PSME2, PSMG2, PSRC1, PTAFR, PTGER3, PTGER4, PTGES, PTGFR, PTGFRN, PTPN14, PTPN22, PTPRB, PTPRF, PTPRG, PTPRO, PXDC1, PXN, PYGL, PYGO1, RAB11A, RAB3IL1, RAB42, RAD51, RAD54L, RAI14, RAI2, RAMAC, RAMP2, RAMP3, RANBP6, RAPGEF3, RAPGEF5, RAPH1, RARB, RARRES1, RASIP1, RASL12, RASSF2, RASSF5, RBFOX2, RBIS, RBMS2, RBMX2, RBP5, RBP7, RBX1, RCAN1, RCAN2, RDH11, RECQL, RECQL4, RERG, RFTN2, RGS18, RGS5, RHBDF1, RHOBTB3, RHOJ, RILPL2, RIMS3, RMC1, RNASE1, RNASE6, RND3, RNF13, RNF149, RNF152, RNF213, RNF217, RNF24, RNF6, ROBO4, ROR1, RPF1, RPL11, RPL21, RPL22L1, RPL23, RPL23A, RPL24, RPL26, RPL26L1, RPL27, RPL30, RPL35A, RPL36AL, RPL37, RPL37A, RPL38, RPL39, RPN1, RPN2, RPS12, RPS13, RPS15A, RPS17, RPS20, RPS23, RPS24, RPS25, RPS27, RPS27A, RPS29, RPSA2, RRAS2, RRM2, RRP36, RSRP1, RTF2, RTL8B, RTRAF, RUNX1T1, RUSC2, S100A16, S100A6, S1PR3, SACK1H, SAMD4A, SAMD4B, SAMD9, SAMD9L, SAP18, SAP30BP, SARAF, SARM1, SASH1, SAT1, SATB2, SC5D, SCARA3, SCIMP, SCN3A, SCNM1, SCRN1, SCYL3, SDC2, SDC3, SDHB, SDK1, SEC11A, SEC11C, SEC61B, SEC61G, SELE, SELENBP1, SELENOK, SELENON, SELENOP, SELENOS, SELL, SEMA3F, SEMA3G, SEMA6A, SEMA6B, SEPTIN10, SEPTIN5, SEPTIN8, SERHL2, SERINC1, SERPINA1, SERPINB1, SERPINB2, SERPINF1, SERPING1, SERPINI1, SERPINI2, SESTD1, SF3B6, SFMBT1, SFT2D1, SGCD, SGCE, SGPP2, SH3PXD2B, SHANK3, SHC2, SHCBP1, SHE, SHFL, SHISA4, SHROOM1, SHROOM4, SIDT1, SIRPA, SIRPG, SIX5, SKA1, SLA2, SLAMF7, SLAMF8, SLC15A4, SLC16A1, SLC16A14, SLC16A2, SLC17A9, SLC1A3, SLC22A3, SLC25A20, SLC2A10, SLC2A5, SLC30A5, SLC35F3, SLC36A1, SLC38A1, SLC39A14, SLC40A1, SLC7A11, SLC7A2, SLC7A8, SLCO2A1, SLCO2B1, SLCO3A1, SLIT2, SLIT3, SLU7, SMAD9, SMC6, SMIM19, SMIM3, SMOC2, SMPDL3A, SMTN, SMU1, SNAI2, SNAP23, SNAPC5, SNCA, SNN, SNRPB2, SNRPE, SNRPG, SNTG2, SNW1, SNX2, SNX3, SNX33, SNX6, SNX7, SOD1, SOD3, SORBS1, SORBS2, SORBS3, SORL1, SOWAHC, SOX17, SOX18, SOX4, SP100, SP110, SP2, SPAG1, SPAG5, SPARC, SPARCL1, SPART, SPATA9, SPC24, SPC25, SPCS1, SPIN4, SPNS2, SPOCK1, SPRED1, SPRY1, SPRY4, SPTLC3, SQLE, SQOR, SRD5A1, SRGAP3, SRGN, SRP14, SRP54, SRPK3, SRPX2, SRSF7, SS18L2, SSB, ST3GAL6, ST8SIA1, STAB1, STAP1, STARD4, STARD8, STARD9, STAT1, STAT2, STAT4, STEAP2, STEAP3, STIM1, STK17A, STN1, STUM, STX18, STX8, STXBP1, SUB1, SUMO2, SUOX, SUSD5, SVEP1, SVIL, SYDE1, SYF2, SYNE2, SYNJ2, SYNM, SYNPO, SYNPO2, TACC2, TAF12, TAF1C, TAF7, TANC1, TANC2, TARS1, TATDN3, TBC1D16, TBC1D4, TBCA, TBX1, TBX15, TBX2, TCEAL8, TCF4, TCF7L1, TCF7L2, TCIM, TDRP, TEAD1, TEAD2, TEAD3, TEAD4, TEDC2, TEK, TENM3, TENM4, TENT5A, TERT, TEX2, TFDP2, TGFB1I1, TGFBI, THBS4, THRB, THSD7A, THY1, TICRR, TIE1, TIMD4, TIMELESS, TIMM8B, TIMP3, TINAGL1, TINF2, TIPARP, TJP1, TK1, TLL1, TLR2, TLR4, TLR6, TLR7, TM2D2, TM4SF1, TM4SF18, TM9SF2, TMA7, TMED4, TMEM119, TMEM126B, TMEM150C, TMEM163, TMEM176A, TMEM176B, TMEM179B, TMEM242, TMEM258, TMEM268, TMEM37, TMEM44, TMEM47, TMEM50A, TMEM54, TMEM59, TMEM9B, TMX1, TNFAIP6, TNFAIP8, TNFSF13B, TNS1, TNS2, TNXB, TOMM7, TOP2A, TOR1B, TP53INP2, TP63, TPM1, TPPP3, TPST1, TPT1, TPX2, TRAF3IP3, TRAF4, TRAIP, TRAM1, TRAM2, TRAPPC3, TRAPPC4, TRIM21, TRIM22, TRIM47, TRIM5, TRIM69, TRIM9, TRIP13, TRMO, TROAP, TSC22D3, TSHR, TSHZ2, TSHZ3, TSKU, TSPAN11, TSPAN12, TSPAN13, TSPAN18, TSPAN3, TSPAN4, TSPAN6, TSPAN9, TSPYL2, TTC1, TTC39A, TTC39C, TTK, TUSC3, TWIST1, TWIST2, TXN, TXNDC12, TXNDC17, TXNIP, TYMS, TYRO3, UACA, UBB, UBE2C, UBE2L3, UBE2Q1, UBL5, UFC1, UFSP2, UGCG, UHRF1, ULK2, UQCRB, UQCRH, UQCRQ, USP13, USP25, USP31, USP49, UTP14C, UTP6, UXT, VAT1, VCAM1, VEGFC, VEZF1, VGLL3, VLDLR, VSTM4, VWA1, VWF, WASF1, WDFY3, WDR49, WDR62, WDR89, WEE1, WLS, WNT10A, WNT3, WNT4, WWTR1, XAF1, XBP1, XG, XPNPEP1, XPNPEP2, XRCC2, XYLT1, YAP1, YBX3, YIPF5, YY1AP1, ZBED3, ZBTB8A, ZC3H15, ZC3HAV1L, ZCCHC14, ZCCHC17, ZDHHC2, ZDHHC4, ZDHHC9, ZFAND6, ZFHX4, ZFP36L1, ZHX3, ZMAT2, ZNF101, ZNF143, ZNF367, ZNF385D, ZNF423, ZNF503, ZNF532, ZNF703, ZNF704, ZNF830, ZNFX1, ZNRF1, ZNRF3, ZSCAN16, ZSWIM6, ZSWIM9, ZWINT

Column: GCC-59-295-s002.xlsx-12-Unnamed_1
Caption: Frozen tumor biopsies from 10 patients with BPDCN (Table **S1**)  Appendix S2. Tables  Click here for additional data file
Genes (1661): AAK1, ABCA1, ABCA6, ABCA8, ABCA9, ABCC3, ABCC9, ABHD6, ABI1, ABI3BP, ABLIM1, ABLIM3, ABRACL, ACAT2, ACE, ACKR1, ACKR3, ACOX2, ACP2, ACSM5, ACSS3, ACTA2, ACTN1, ACVRL1, ADAMDEC1, ADAMTS1, ADAMTS12, ADAMTS2, ADAMTS5, ADAMTS7, ADAR, ADCY1, ADCY3, ADCY5, ADCY6, ADCYAP1R1, ADGRA2, ADGRA3, ADGRF5, ADGRL1, ADGRL2, ADH1B, ADIRF, ADRA2A, AFAP1, AFAP1L1, AFDN, AFF3, AGAP1, AHNAK2, AHSA1, AIF1L, AIRIM, ALDH3A2, ALG2, ALG5, ALOX5AP, AMOTL1, AMOTL2, ANGPTL2, ANK2, ANKRD50, ANLN, ANO1, ANO4, ANOS1, ANP32B, ANTXR1, ANTXR2, AOC3, AOX1, AP3S1, APBB2, APLN, APLNR, APOC1, APOD, APOE, APOL1, APOL4, AQP1, ARAP2, ARHGAP20, ARHGAP23, ARHGAP28, ARHGAP29, ARHGAP44, ARHGAP6, ARHGAP9, ARHGEF10L, ARHGEF11, ARHGEF12, ARHGEF15, ARHGEF28, ARHGEF39, ARHGEF40, ARID1A, ARID5B, ARK2C, ARK2N, ARL10, ARL6IP5, ARLN, ARMC9, ARPC5L, ARPP21, ASAP1, ASAP3, ASPA, ASPM, ASPN, ASXL1, ATAD2, ATF7, ATN1, ATP5F1E, ATP5IF1, ATP5MC3, ATP5ME, ATP5MG, ATP5MJ, ATP5MK, ATP5PB, ATP5PD, ATP6V0E1, ATP6V1A, ATP6V1D, ATP6V1E1, ATP6V1G1, ATRAID, ATXN2, ATXN7L1, AURKB, AUTS2, AVPR1A, B2M, B4GALT2, BACE2, BACH2, BAG1, BAG3, BAHCC1, BATF2, BCAM, BCAR1, BCL2, BCL2L13, BCL6B, BCL9, BCORL1, BEND4, BEX4, BICD1, BIN2, BIRC5, BLOC1S2, BMERB1, BMP4, BMPR1A, BNC2, BOC, BOK, BRCA1, BRK1, BSPRY, BST2, BTBD19, BTG2, BTLA, BUB1B, C11orf58, C14orf119, C17orf58, C1D, C1QA, C1QB, C1QC, C1QTNF1, C1R, C1S, C1orf162, C2CD2, C3, C3orf38, C3orf70, C4BPB, C7, C9orf78, CA12, CACHD1, CACNA2D1, CADM3, CADPS2, CALD1, CALHM5, CALHM6, CALM2, CAMK2D, CAMK2N1, CAMKK2, CAND2, CARD10, CARD16, CARD6, CASP10, CASP4, CASTOR2, CAT, CAV1, CAV2, CAVIN1, CAVIN3, CBLB, CCBE1, CCDC150, CCDC186, CCDC28A, CCDC3, CCDC8, CCDC80, CCDC85C, CCL13, CCL18, CCL19, CCL2, CCL21, CCL8, CCN2, CCN3, CCN5, CCNA2, CCNB2, CCND1, CD14, CD163, CD163L1, CD1C, CD209, CD248, CD276, CD2AP, CD300A, CD34, CD36, CD53, CDC14A, CDC20, CDC25A, CDC42BPB, CDC42EP1, CDC42EP4, CDC42EP5, CDC42SE1, CDC45, CDCA2, CDCA5, CDCA8, CDH13, CDH24, CDH5, CDH6, CDHR3, CDK1, CDK18, CDK20, CDKN2A, CDKN2B, CDKN3, CDON, CDR2L, CDT1, CDV3, CEBPB, CELSR1, CELSR3, CENPA, CENPE, CENPF, CENPM, CEP19, CEP55, CFH, CFI, CH25H, CHAMP1, CHCHD1, CHEK1, CHI3L1, CHMP1B, CHMP4B, CHMP5, CHRD, CHRDL1, CHST1, CHST2, CHST3, CHSY3, CIAO2A, CILP, CIT, CKAP2L, CKAP4, CKS2, CLDN5, CLEC14A, CLEC1A, CLEC2B, CLEC3B, CLIC6, CLINT1, CLIP2, CLIP3, CLMP, CLSPN, CLSTN3, CLTA, CLU, CMBL, CMIP, CMKLR1, CMPK2, CNKSR2, CNN3, CNOT12, CNST, CNTN3, CNTNAP3, CNTROB, COL13A1, COL15A1, COL16A1, COL1A1, COL1A2, COL21A1, COL27A1, COL3A1, COL4A1, COL4A2, COL4A4, COL4A5, COL6A1, COL6A2, COL6A3, COL6A6, COLEC12, COMMD1, COMMD3, COMMD6, COPB2, COPZ2, COX14, COX17, COX5A, COX6C, COX7A1, COX7A2, COX7A2L, COX7B, COX7C, COXFA4, CPE, CPM, CPT1A, CPXM2, CRABP2, CREM, CRIM1, CRNKL1, CRYAB, CSF1, CTDSPL, CTHRC1, CTLA4, CTNNAL1, CTSC, CTSK, CTSL, CTSS, CTTN, CWC15, CX3CL1, CXCL12, CXCL13, CXCL14, CXCL9, CYB5B, CYBB, CYBRD1, CYCS, CYGB, CYP1B1, CYP26B1, CYP2U1, CYP7B1, CYTH1, DAAM2, DAD1, DCK, DCLK1, DCN, DCPH1, DDAH1, DDB2, DDIT3, DDR2, DDX24, DDX60, DENND1A, DENND2A, DENND2B, DEPDC1, DEPDC1B, DERA, DES, DGKH, DHRS7, DHX58, DIAPH3, DIPK2B, DKK2, DLGAP5, DNAJA1, DNAJA2, DNAJB11, DNAJC7, DNAJC8, DNASE1L3, DNMBP, DNMT3B, DOC2B, DOCK6, DOK3, DOK4, DPPA4, DPT, DPYSL3, DRAM1, DSN1, DTHD1, DTL, DUSP5, DYNLT1, DYSF, DZIP1, DZIP1L, E2F1, E2F7, E2F8, EAPP, EBF1, EBF3, EDNRB, EFEMP1, EFNA5, EFNB2, EFS, EGFLAM, EGFR, EHD2, EID1, EIF1B, EIF2S2, EIF4A2, EIF4A3, ELN, ELOC, EMC3, EMC4, EMC7, EMCN, EML1, EMP2, ENAH, ENG, ENSA, ENTREP3, ENY2, EP400, EPAS1, EPB41L2, EPHA10, EPHA3, EPHX1, EPN2, EPSTI1, ERCC6L, ERG, ERH, ERLN, ESAM, ESCO2, ESD, ESPL1, ETS1, EXO1, EXOC2, EXOSC1, F10, F2R, F2RL2, F5, FABP3, FABP4, FADS1, FAM107A, FAM110B, FAM110D, FAM111B, FAM114A1, FAM13C, FAM171A1, FAM180A, FAM184A, FAM20A, FAM222B, FAM43A, FANCA, FAP, FAT1, FAT2, FAT4, FBLIM1, FBLN1, FBLN2, FBLN5, FBN1, FBXL7, FBXO43, FBXW11, FCER1G, FCGR2A, FDFT1, FEZ2, FGD1, FGD5, FGD6, FGF2, FGFR1, FGR, FHOD3, FIBIN, FIG4, FILIP1, FIP1L1, FJX1, FKBP10, FKBP9, FLRT2, FLT1, FMO1, FMOD, FN1, FOLR2, FOXC1, FOXM1, FOXP3, FRG1, FRMD6, FRY, FRZB, FSTL1, FUS, FZD4, GABARAP, GABRE, GALNT15, GALNT16, GALNT18, GAPT, GAREM1, GAS1, GAS2L1, GAS7, GBP1, GBP4, GBP5, GCLC, GCNT2, GDF11, GFRA1, GFRA2, GGT5, GHITM, GHR, GINS2, GJA1, GJA4, GJC1, GLCE, GLI2, GLI3, GLT1D1, GLT8D1, GLUL, GNG12, GNPTAB, GOLM1, GP1BA, GPC1, GPHN, GPIHBP1, GPNMB, GPR161, GPR176, GPRC5B, GPRIN3, GPSM2, GPT2, GPX3, GPX8, GREM1, GRHL1, GSTM2, GTF2A2, GTF2B, GTSE1, GUCY1A1, GUCY1A2, GXYLT2, GYG1, GZMB, H1-5, H2AC11, H2AC14, H2BC14, H2BC7, H3-3B, H3C7, H3C8, H4C1, HAS2, HASPIN, HCCS, HECTD4, HELLS, HEPH, HERPUD1, HESX1, HEYL, HHIPL1, HIC1, HIGD1A, HINT1, HIPK2, HIVEP3, HJURP, HK3, HMCN1, HMGB3, HMGCR, HMGCS1, HMGN3, HMMR, HMSD, HNMT, HOXC6, HOXD8, HOXD9, HS3ST2, HSD11B1, HSD17B11, HSP90B1, HSPA8, HSPB8, HSPG2, HSPH1, HTRA1, HUNK, IDH1, IDH3A, IDI1, IFI44, IFIT2, IFIT3, IFITM3, IFNAR1, IFT122, IGDCC4, IGF1, IGF2, IGFBP4, IGFBP5, IGFBP7, IGFLR1, IGLL1, IGSF6, IK, IKZF3, IL10, IL15RA, IL17REL, IL1R1, IL33, IL34, IMP3, INHBB, INMT, INSR, IQGAP3, IRAG1, IRF8, IRS1, IRX1, IRX2, IRX5, ISCA2, ISCU, ISLR, ITCH, ITGA1, ITGA7, ITGA9, ITGB3, ITGB5, ITGBL1, ITIH5, ITPR1, ITPR3, ITSN1, JAGN1, JAM2, JAM3, JAZF1, JCAD, JKAMP, JMJD6, JTB, KALRN, KANK2, KARS1, KCNC4, KCND3, KCNE4, KCNJ10, KCNJ5, KCNJ8, KCNMA1, KCNN2, KCNQ3, KCNT2, KCTD12, KCTD19, KGD4, KHDRBS3, KIAA1671, KIAA1755, KIF11, KIF14, KIF15, KIF18B, KIF20A, KIF23, KIF26A, KIF2C, KIF4A, KIFC1, KIRREL1, KITLG, KLHL9, KLRF2, KMO, KNL1, KRCC1, KTN1, LAMA2, LAMA4, LAMB1, LAMB2, LAMB3, LAMC2, LAMC3, LAMTOR3, LAP3, LARGE1, LARP6, LARP7, LAT2, LATS2, LDB2, LDHB, LDLRAD3, LGALS3, LGALS8, LGALSL, LGI2, LGR6, LHX6, LIFR, LILRB5, LIMCH1, LITAF, LIX1, LMBRD1, LMOD1, LOC124903372, LOC124906010, LOXL1, LOXL4, LPAR5, LPIN3, LPL, LPXN, LRATD1, LRFN3, LRIG3, LRMDA, LRP1, LRP3, LRP6, LRRC20, LRRC32, LRRN4CL, LSAMP, LSM1, LSM3, LSM5, LTBP1, LTBP2, LUM, LURAP1L, LYN, LZTS1, M6PR, MAF, MAGEF1, MAGI1, MAMLD1, MAN2A2, MANF, MANSC1, MAOB, MAP1B, MAP2, MAP2K6, MAP3K20, MAP3K6, MAP4, MARCKS, MASP1, MAST2, MAX, MBD6, MBOAT1, MBP, MC4R, MCAM, MCL1, MCM10, MCM2, MCM4, MDFI, MED30, MEF2C, MEIS1, MEOX1, MEOX2, MEP1A, MET, MFAP1, MFAP4, MFGE8, MGAT2, MGAT4A, MGP, MGST2, MIA3, MIS12, MITD1, MKI67, MKKS, MMP14, MMP19, MMP2, MMRN1, MMRN2, MND1, MOB3B, MORC3, MORF4L2, MPC1, MPDZ, MPEG1, MRC2, MRFAP1L1, MRGPRF, MRPL20, MRPL32, MRPL33, MRPL36, MRPL44, MRPL51, MRPS10, MRPS35, MRPS7, MS4A4E, MS4A7, MSMO1, MSRB3, MT1E, MTARC2, MTCL1, MTSS1, MTUS1, MUC19, MX1, MX2, MXRA5, MXRA8, MYADM, MYB, MYCT1, MYH10, MYL12A, MYL12B, MYL9, MYO10, MYO18B, MYO1D, MYO1E, MYO7A, N4BP2L1, NARS1, NAV1, NAV2, NBPF1, NBR1, NCAM1, NCAPG, NCAPG2, NCAPH, NCKAP1, NCS1, NDST1, NDUFA1, NDUFA12, NDUFAF1, NDUFB1, NDUFB2, NDUFB3, NDUFB6, NDUFB8, NDUFC1, NDUFS4, NDUFS5, NEBL, NECTIN2, NEDD8, NES, NEURL1B, NFAM1, NFATC2, NFATC4, NFIA, NFIB, NFIC, NFIX, NGLY1, NHSL1, NIBAN2, NID1, NID2, NIFK, NIPA1, NIPA2, NLGN2, NLRP7, NMI, NMRK1, NNMT, NOL4L, NOP10, NPC1, NPC2, NPIPB15, NPR1, NR2F2, NR5A2, NRIP1, NRN1, NRP2, NRROS, NSA2, NSD2, NSUN7, NT5C3A, NTRK2, NUAK1, NUDT2, NUF2, NUPR1, OAF, OAS1, OAS2, OCIAD2, OLFM1, OLFML1, OLFML2A, OLFML2B, OMD, ORC1, OS9, OSBPL10, OSBPL3, OSMR, OSR2, OST4, OSTC, OSTF1, OXGR1, P2RY14, P4HA2, PABIR1, PAFAH2, PALLD, PALM, PALMD, PAMR1, PANK2, PAPSS2, PAQR7, PARD3, PARD3B, PARD6G, PARK7, PARP12, PARVA, PASK, PBK, PCDH1, PCDH12, PCDH18, PCDH7, PCDHB14, PCDHB9, PCDHGA10, PCDHGA12, PCDHGA9, PCDHGC4, PCGF2, PCOLCE, PCSK6, PDCD10, PDCD1LG2, PDCL, PDE1A, PDE1B, PDE2A, PDE3B, PDE4A, PDGFRA, PDGFRB, PDHB, PDIA3, PDK1, PDLIM1, PDLIM4, PDPN, PDZD2, PDZRN3, PEAR1, PER2, PEX2, PFDN2, PFDN5, PGF, PGM5, PGR, PHEX, PHF11, PHLDA1, PHLDB1, PI4K2B, PID1, PIN4, PITPNM2, PKMYT1, PKN3, PLA2G4A, PLAAT3, PLAC9, PLAGL2, PLCG1, PLCXD2, PLEKHG1, PLEKHH2, PLK1, PLPP1, PLPP3, PLPPR4, PLSCR1, PLTP, PLXNA2, PLXND1, PNRC2, PODN, PODXL, POLB, POLL, POLQ, POM121, POM121C, POMP, POU5F2, PPARG, PPFIBP2, PPIC, PPID, PPP1R2, PPP1R3C, PPP1R7, PRC1, PRDX6, PRELP, PREX2, PRICKLE2, PRKAG2, PRKCB, PRKCE, PRND, PROS1, PROX1, PRR16, PRRG3, PRRX1, PRRX2, PRSS16, PRSS23, PRXL2A, PSMA3, PSMA4, PSMA5, PSME1, PSME2, PSMG2, PSRC1, PTAFR, PTGER3, PTGER4, PTGES, PTGFR, PTGFRN, PTPN14, PTPN22, PTPRB, PTPRF, PTPRG, PTPRO, PXDC1, PXN, PYGL, PYGO1, RAB11A, RAB3IL1, RAB42, RAD51, RAD54L, RAI14, RAI2, RAMAC, RAMP2, RAMP3, RANBP6, RAPGEF3, RAPGEF5, RAPH1, RARB, RARRES1, RASIP1, RASL12, RASSF2, RASSF5, RBFOX2, RBIS, RBMS2, RBMX2, RBP5, RBP7, RBX1, RCAN1, RCAN2, RDH11, RECQL, RECQL4, RERG, RFTN2, RGS18, RGS5, RHBDF1, RHOBTB3, RHOJ, RILPL2, RIMS3, RMC1, RNASE1, RNASE6, RND3, RNF13, RNF149, RNF152, RNF213, RNF217, RNF24, RNF6, ROBO4, ROR1, RPF1, RPL11, RPL21, RPL22L1, RPL23, RPL23A, RPL24, RPL26, RPL26L1, RPL27, RPL30, RPL35A, RPL36AL, RPL37, RPL37A, RPL38, RPL39, RPN1, RPN2, RPS12, RPS13, RPS15A, RPS17, RPS20, RPS23, RPS24, RPS25, RPS27, RPS27A, RPS29, RRAS2, RRM2, RRP36, RSRP1, RTF2, RTL8B, RTRAF, RUNX1T1, RUSC2, S100A16, S100A6, S1PR3, SACK1H, SAMD4A, SAMD4B, SAMD9, SAMD9L, SAP18, SAP30BP, SARAF, SARM1, SASH1, SAT1, SATB2, SC5D, SCARA3, SCIMP, SCN3A, SCRN1, SCYL3, SDC2, SDC3, SDHB, SDK1, SEC11A, SEC11C, SEC61B, SEC61G, SELE, SELENBP1, SELENOK, SELENON, SELENOP, SELENOS, SELL, SEMA3F, SEMA3G, SEMA6A, SEMA6B, SEPTIN10, SEPTIN5, SEPTIN8, SERHL2, SERINC1, SERPINA1, SERPINB1, SERPINB2, SERPINF1, SERPING1, SERPINI1, SERPINI2, SESTD1, SF3B6, SFMBT1, SFT2D1, SGCD, SGCE, SGPP2, SH3PXD2B, SHANK3, SHC2, SHCBP1, SHE, SHFL, SHISA4, SHROOM1, SHROOM4, SIDT1, SIRPA, SIRPG, SIX5, SKA1, SLA2, SLAMF7, SLAMF8, SLC15A4, SLC16A1, SLC16A14, SLC16A2, SLC17A9, SLC1A3, SLC22A3, SLC25A20, SLC2A10, SLC2A5, SLC30A5, SLC35F3, SLC36A1, SLC38A1, SLC39A14, SLC40A1, SLC7A11, SLC7A2, SLC7A8, SLCO2A1, SLCO2B1, SLCO3A1, SLIT2, SLIT3, SLU7, SMAD9, SMC6, SMIM19, SMIM3, SMOC2, SMPDL3A, SMTN, SMU1, SNAI2, SNAP23, SNAPC5, SNCA, SNN, SNRPB2, SNRPE, SNRPG, SNTG2, SNW1, SNX2, SNX3, SNX33, SNX6, SNX7, SOD1, SOD3, SORBS1, SORBS2, SORBS3, SORL1, SOWAHC, SOX17, SOX18, SOX4, SP100, SP110, SP2, SPAG1, SPAG5, SPARC, SPARCL1, SPART, SPATA9, SPC24, SPC25, SPCS1, SPIN4, SPNS2, SPOCK1, SPRED1, SPRY1, SPRY4, SPTLC3, SQLE, SQOR, SRD5A1, SRGAP3, SRGN, SRP14, SRP54, SRPK3, SRPX2, SRSF7, SS18L2, SSB, ST3GAL6, ST8SIA1, STAB1, STAP1, STARD4, STARD8, STARD9, STAT1, STAT2, STAT4, STEAP2, STEAP3, STIM1, STK17A, STN1, STUM, STX18, STX8, STXBP1, SUB1, SUMO2, SUOX, SUSD5, SVEP1, SVIL, SYDE1, SYF2, SYNE2, SYNJ2, SYNM, SYNPO, SYNPO2, TACC2, TAF12, TAF1C, TAF7, TANC1, TANC2, TARS1, TATDN3, TBC1D16, TBC1D4, TBCA, TBX1, TBX15, TBX2, TCEAL8, TCF4, TCF7L1, TCF7L2, TCIM, TDRP, TEAD1, TEAD2, TEAD3, TEAD4, TEDC2, TEK, TENM3, TENM4, TENT5A, TERT, TEX2, TFDP2, TGFB1I1, TGFBI, THBS4, THRB, THSD7A, THY1, TICRR, TIE1, TIMD4, TIMELESS, TIMM8B, TIMP3, TINAGL1, TINF2, TIPARP, TJP1, TK1, TLL1, TLR2, TLR4, TLR6, TLR7, TM2D2, TM4SF1, TM4SF18, TM9SF2, TMA7, TMED4, TMEM119, TMEM126B, TMEM150C, TMEM163, TMEM176A, TMEM176B, TMEM179B, TMEM242, TMEM258, TMEM268, TMEM37, TMEM44, TMEM47, TMEM50A, TMEM54, TMEM59, TMEM9B, TMX1, TNFAIP6, TNFAIP8, TNFSF13B, TNS1, TNS2, TNXB, TOMM7, TOP2A, TOR1B, TP53INP2, TP63, TPM1, TPPP3, TPST1, TPT1, TPX2, TRAF3IP3, TRAF4, TRAIP, TRAM1, TRAM2, TRAPPC3, TRAPPC4, TRIM21, TRIM22, TRIM47, TRIM5, TRIM69, TRIM9, TRIP13, TRMO, TROAP, TSC22D3, TSHR, TSHZ2, TSHZ3, TSKU, TSPAN11, TSPAN12, TSPAN13, TSPAN18, TSPAN3, TSPAN4, TSPAN6, TSPAN9, TSPYL2, TTC1, TTC39A, TTC39C, TTK, TUSC3, TWIST1, TWIST2, TXN, TXNDC12, TXNDC17, TXNIP, TYMS, TYRO3, UACA, UBB, UBE2C, UBE2L3, UBE2Q1, UBL5, UFC1, UFSP2, UGCG, UHRF1, ULK2, UQCRB, UQCRH, UQCRQ, USP13, USP25, USP31, USP49, UTP14C, UTP6, UXT, VAT1, VCAM1, VEGFC, VEZF1, VGLL3, VLDLR, VSTM4, VWA1, VWF, WASF1, WDFY3, WDR49, WDR62, WDR89, WEE1, WLS, WNT10A, WNT3, WNT4, WWTR1, XAF1, XBP1, XG, XPNPEP1, XPNPEP2, XRCC2, XYLT1, YAP1, YBX3, YIPF5, YY1AP1, ZBED3, ZBTB8A, ZC3H15, ZC3HAV1L, ZCCHC14, ZCCHC17, ZDHHC2, ZDHHC4, ZDHHC9, ZFAND6, ZFHX4, ZFP36L1, ZHX3, ZMAT2, ZNF101, ZNF143, ZNF367, ZNF385D, ZNF423, ZNF503, ZNF532, ZNF703, ZNF704, ZNF830, ZNFX1, ZNRF1, ZNRF3, ZSCAN16, ZSWIM6, ZSWIM9, ZWINT

Column: GCC-59-295-s002.xlsx-13-Supplementary_Table_13_Differentially_expressed_genes_implicated_in_cancer_NCG_6_0
Caption: Frozen tumor biopsies from 10 patients with BPDCN (Table **S1**)  Appendix S2. Tables  Click here for additional data file
Genes (211): ABCC9, ACE, ACKR3, ADAMTS12, ADCY1, ADGRL1, ADGRL2, ADH1B, AFDN, AFF3, AHNAK2, AMOTL1, ANK2, ANO4, AOX1, APLNR, ARHGAP28, ARHGEF10L, ARHGEF12, ARID1A, ARID5B, ASPM, ASXL1, ATAD2, BCL2, BCL9, BCORL1, BMPR1A, BNC2, BOC, BOK, BRCA1, BUB1B, C3, CACHD1, CACNA2D1, CALD1, CAMKK2, CARD10, CBLB, CCNB2, CCND1, CD163L1, CD209, CDC42BPB, CDH13, CDH24, CDHR3, CDKN2A, CDKN2B, CDON, CELSR3, CENPF, CHST1, CLIP2, CNTNAP3, COL1A1, COL1A2, COL3A1, COL4A1, COL4A2, COL6A3, COL6A6, CYP7B1, DCLK1, DDB2, DDR2, DNMT3B, DTHD1, DYSF, EBF1, EDNRB, EGFR, ELN, EP400, EPAS1, EPHA3, ERG, ESPL1, F5, FAM111B, FAM171A1, FANCA, FAT1, FAT2, FAT4, FBLN2, FGF2, FGFR1, FKBP9, FLT1, FOXM1, FUS, GAS7, GLI3, GPHN, GUCY1A2, H1-5, H2AC11, H3C2, H3C3, H3C8, HK3, HMCN1, HSPB8, HSPG2, HTRA1, IGF2, IKZF3, INSR, IRAG1, IRS1, ITPR3, KALRN, KCNJ5, KNL1, LAMA2, LAMA4, LATS2, LIFR, LIMCH1, LRIG3, LRP1, LTBP2, LUM, MAF, MEP1A, MET, MKI67, MXRA5, MYB, MYO18B, NAV1, NBPF1, NCAPG2, NFATC2, NFIB, NID1, NSD2, NTRK2, NUAK1, OMD, OSMR, PARD3, PASK, PCDH18, PCSK6, PDCD1LG2, PDGFRA, PDGFRB, PDZD2, PDZRN3, PEAR1, PGR, PHLDA1, PITPNM2, PLCG1, PLXNA2, PLXND1, POLQ, PPARG, PREX2, PRRX1, PTGFR, PTGFRN, PTPN14, PTPRB, RAB42, RAPGEF5, RCAN2, RECQL4, RRAS2, RUNX1T1, SATB2, SDK1, SERHL2, SERPINA1, SERPING1, SIRPA, SLC1A3, SLIT2, SNX7, SOX17, SRGAP3, STIM1, SYNE2, TCF7L2, TERT, THSD7A, TLL1, TLR2, TLR4, TM4SF18, TNFAIP6, TP63, TPX2, TSHR, TSHZ2, TSHZ3, TTK, UACA, ULK2, USP13, USP31, VWF, WDFY3, WWTR1, XPNPEP2, ZFHX4, ZFP36L1, ZNRF3

Column: GCC-59-295-s002.xlsx-13-Unnamed_1
Caption: Frozen tumor biopsies from 10 patients with BPDCN (Table **S1**)  Appendix S2. Tables  Click here for additional data file
Genes (64): ABI1, B2M, BTG2, BTLA, CARD6, CCDC28A, CD36, CMKLR1, COX6C, CRNKL1, CTSS, DDIT3, DHX58, EIF2S2, EIF4A2, ELOC, ETS1, EXOC2, FIP1L1, GNPTAB, H3-3B, HERPUD1, IDH1, IFIT3, IRF8, ITCH, JAZF1, KARS1, KMO, KTN1, LYN, MAX, MCL1, MEF2C, MPEG1, MYL12A, NIPA2, NRIP1, PDHB, PRKCB, PTPN22, PTPRO, RANBP6, RNF213, RPN1, RPS13, RPS27, SAMD9L, SDHB, SMU1, SPART, SSB, ST3GAL6, STAT4, TLR6, TLR7, TSPYL2, TXNIP, UBB, USP25, VEZF1, XBP1, ZDHHC4, ZNF830
